Paper: PMC10562676
Gene lists read by software from the paper's tables and supplementary files (Rummagene). Names were converted to human gene symbols, whatever the organism studied; row order is not kept.

Column: main.nxml--Gene_Symbol; mmc3.xlsx-Table_2-Table_2_Descriptions_of_the_transcripts_enriching_putative_top_panels_as_featured_in_Table_1
Caption: in Table 1A, Table 1B. The transcripts of all these genes were annotated in **Table 2**  Descriptions of the transcripts enriching putative top panels as featured in Table 1A, Table 1BC4BCARTPTCRHDDX3YDLEC1GSTT1HBBHBDRPS4Y1RPS4Y2SLC47A2TSIXUSP9YVGFXIST
Genes (13): C4B, CARTPT, CRH, DDX3Y, DLEC1, GSTT1, HBB, HBD, RPS4Y1, RPS4Y2, SLC47A2, USP9Y, VGF
